Paper: PMC7387553 (part 2 of 2)
Source: Rummagene, which extracts columns of genes from supplementary tables. Genes are given as human symbols even where the study used another organism, and not in the table's order.

Column: 41467_2020_17477_MOESM4_ESM.xlsx-D_PHA-stimulated_T_cells-Cis-eQTLs_in_PHA-stimulated_T_cells
Caption: cells yielded a larger number of cis-eQTLs and associated genes (eGenes) than resting cells (**1**)  Supplementary Data 1
Genes (1303): AAGAB, AASDH, AASDHPPT, ABCA7, ABCB9, ABHD10, ABHD6, ABTB2, ACACB, ACAD8, ACAT1, ACCS, ACER3, ACOT4, ACOX3, ACSS2, ACTA2, ACTMAP, ACYP1, ACYP2, ADAM15, ADAT1, ADAT2, ADCK1, ADCY3, ADGRE1, ADGRG5, ADGRL1, ADGRL3, AFF3, AGA, AGPAT2, AHI1, AHSP, AIF1, AIF1L, AIRIM, AKAP11, AKIRIN1, AKR1C2, AKR7A2, AKTIP, ALDH1B1, ALDH3A2, ALDH7A1, ALG8, ALKBH3, ALS2, AMACR, AMDHD1, AMFR, ANAPC13, ANKDD1A, ANKLE1, ANKMY1, ANKRD36B, ANTKMT, ANXA3, ANXA5, ANXA6, AOAH, AP3B1, AP3M2, APIP, APPL2, ARHGAP24, ARHGEF19, ARHGEF35, ARL17B, ARL2, ARL4A, ARL4C, ARL5B, ARMH3, ARSB, AS3MT, ASB13, ASB6, ASL, ASNSD1, ATG101, ATP23, ATP5MC2, ATP5MJ, ATP6V0D1, ATP6V0E2, ATP6V1E1, ATP6V1E2, ATXN3, AVEN, AXIN1, B3GALNT1, B3GLCT, B4GALT5, B4GALT7, B9D2, BAG5, BAMBI, BANF1, BARD1, BBS2, BBS7, BCAS4, BCAT1, BCKDHA, BCR, BDH1, BEND4, BIK, BIN1, BIRC5, BKGD, BLK, BLVRA, BLVRB, BMF, BOLA1, BPGM, BRCA1, BRI3BP, BRK1, BST2, BTN3A2, C10orf88, C11orf21, C12orf43, C17orf75, C1orf53, C21orf91, C4orf33, C9orf78, CACNA2D3, CALHM6, CAMKK2, CAPN11, CARD8, CARS2, CASP6, CAT, CAVIN3, CBR3, CBR4, CBS, CBX3, CC2D1B, CCDC117, CCDC134, CCDC32, CCDC71, CCDC88B, CCL20, CCND1, CCNDBP1, CCT5, CD151, CD6, CDC23, CDC25B, CDC42SE2, CDC7, CDIN1, CDK10, CDK2AP1, CDK5R1, CDK5RAP2, CDKAL1, CEMIP2, CENPK, CENPM, CENPN, CENPQ, CENPU, CENPV, CEP104, CEP15, CEP152, CEP192, CEP44, CEP78, CEP85, CEP89, CERS5, CFAP410, CFAP95, CFAP97, CFD, CFDP1, CFLAR, CGGBP1, CHCHD4, CHLSN, CHMP2B, CHMP3, CHN2, CHPT1, CHURC1, CIB1, CIPC, CISD2, CLEC11A, CLEC2B, CLIP3, CMTM3, CMTM8, CNDP2, CNKSR3, CNN2, COA7, COG4, COMMD10, COMMD2, COMMD6, COMT, COMTD1, COPG2, COPZ1, COQ2, COQ5, CORO1C, CORO2A, CPA5, CPEB4, CPNE1, CPSF1, CPSF6, CPT1B, CRBN, CRELD1, CRIPT, CRLS1, CRNKL1, CRYZ, CSTB, CTBP1, CTNNAL1, CTSH, CTU2, CWF19L2, CXCL11, CYB561D1, CYB5A, CYB5D2, CYB5R2, CYB5R3, CYBRD1, CYC1, CYP4V2, CZIB, D2HGDH, DAZL, DBNDD1, DCP2, DCTN5, DDA1, DDT, DDTL, DDX1, DDX18, DDX55, DDX59, DECR2, DEMA1, DEPDC1B, DET1, DFFB, DGCR8, DGKQ, DHRS1, DHRS11, DHX32, DHX58, DIP2B, DIS3L, DIXDC1, DLAT, DLK2, DMAC2, DMAC2L, DNA2, DNAJC15, DNAJC25, DNLZ, DPM2, DPP7, DPY19L2, DPYSL4, DR1, DSG2, DTD1, DUS3L, DUSP14, DUSP3, DVL3, DYNC2I1, DYRK4, EARS2, EBPL, ECHDC3, EDEM2, EEF1AKMT3, EFCAB11, EFCAB7, EID1, EIF2B2, EIF2S2, EIF5A, EIF5A2, ELMO1, ELOVL6, ELP3, ENDOD1, ENOSF1, ENTPD1, ENTR1, EPDR1, EPHX2, EPS15, ERCC8, ERI1, ERMAP, ESPNL, ESS2, ETFRF1, EVI2B, EVI5, EVL, EXOSC5, EXOSC7, EXTL2, EZR, F2RL1, F5, FAAP20, FADS1, FADS2, FAHD1, FAIM, FAM117B, FAM120B, FAM167A, FAM174C, FAM20B, FAM53A, FAM76B, FARSB, FASTKD3, FBN2, FBXL20, FBXO28, FCRLA, FDX2, FECH, FEZ2, FGD2, FIGNL1, FLYWCH2, FN3KRP, FOXK2, FOXO3B, FOXRED1, FTSJ3, FXYD5, FZD6, GAA, GALC, GALNT10, GALNT9, GATAD2B, GBP3, GCAT, GCDH, GCK, GCSH, GDE1, GDF10, GET1, GFM1, GFPT1, GGCT, GGPS1, GGT1, GGT7, GIMAP5, GINS2, GIPC3, GLB1L2, GLMP, GLRX5, GMIP, GNAI3, GNB1L, GNG4, GNG8, GNGT2, GOLGB1, GOSR2, GPR108, GPR160, GPR180, GPR55, GRAMD4, GRHPR, GRINA, GSDMD, GSDME, GSR, GSTCD, GSTM1, GSTM3, GSTM4, GSTO1, GSTP1, GSTT1, GTF2H5, GTF3A, GTSF1, GUCA1B, GUCY1A1, GUF1, GYG1, GYPE, GZMH, H1-0, H2AC4, HADHA, HAGH, HAPSTR1, HAUS4, HAX1, HBEGF, HBQ1, HCLS1, HDDC3, HDGFL3, HDHD5, HEBP1, HEBP2, HEMK2, HEXD, HIBADH, HIBCH, HIKESHI, HLA-A, HLA-C, HLA-DPB1, HLA-DQA1, HLA-DQA2, HLA-DRB5, HLA-E, HLA-G, HMBOX1, HMBS, HMGCL, HMGN1, HNRNPH1, HNRNPUL2, HOPX, HOXB2, HPF1, HPS1, HPS5, HRAS, HROB, HSD17B12, HSD17B8, HSDL2, HSF2BP, HSP90B1, HVCN1, ICE2, IDH1, IFI27L1, IFI27L2, IFIT5, IFITM3, IFNAR1, IGFLR1, IKZF1, IKZF2, IL10RB, IL13, IL21R, IMMP2L, IMMT, INAFM1, INO80C, INPP5E, INTS4, IPO8, IQCB1, IQCK, IRAK1BP1, IREB2, IRF2BPL, IRF5, IRF8, ISCA2, ISYNA1, ITFG2, ITGA3, ITGB2, ITGB3BP, ITPA, IVD, JAG2, JAZF1, JMJD4, JOSD1, KAT2B, KATNAL1, KCTD10, KCTD15, KCTD21, KDELR2, KIAA0040, KIAA0232, KIAA1143, KIAA1671, KIF16B, KIF26B, KLF11, KLF9, KLHDC4, KLHL18, KLHL27, KLHL36, KLHL8, KLHL9, KLRD1, KLRG1, KRTCAP3, KTN1, KYAT3, L3MBTL2, LACTB2, LAIR2, LAMA5, LAP3, LAX1, LBH, LCLAT1, LCMT2, LDAH, LDHC, LEMD3, LEPROT, LGALS3, LHPP, LIAS, LIAT1, LIG3, LILRA3, LILRA6, LINS1, LKAAEAR1, LLGL2, LMCD1, LNPK, LONP1, LPCAT2, LPL, LRATD2, LRPAP1, LRPPRC, LRRC1, LRRC14, LRRC45, LRRC56, LRRC58, LRRC61, LRRC8C, LSG1, LSP1, LXN, LY86, LYPLAL1, LYRM4, LYSMD4, LYZ, MACIR, MACROH2A2, MAD2L1BP, MAEA, MAN2B1, MAN2B2, MANBA, MAP1LC3B, MAP3K11, MAP3K2, MAPDA, MARCHF6, MASTL, MAU2, MAVS, MBD3, MBP, MBTPS1, MCAT, MCCC1, MCM3AP, MCM9, MCMBP, MCOLN2, MCUB, MDFIC, MEAF6, MECR, MED29, MED8, MESP1, METTL15, METTL18, METTL27, METTL3, MFGE8, MFSD6, MGAT3, MGMT, MGST3, MIB2, MICB, MIX23, MKRN2, MLKL, MMAA, MMACHC, MMUT, MOK, MON1B, MPI, MPRIP, MRE11, MRI1, MRM1, MRM3, MRPL14, MRPL19, MRPL2, MRPL21, MRPL34, MRPL36, MRPL39, MRPL42, MRPL43, MRPL48, MRPL52, MRPL54, MRPS10, MRPS22, MRPS31, MRPS9, MRS2, MRTO4, MT1A, MT1E, MT1F, MT1G, MT1H, MT1X, MT2A, MTAP, MTERF3, MTFMT, MTHFD1L, MTHFR, MTOR, MTPAP, MTRR, MTX2, MUC1, MUTYH, MXRA7, MYL12A, MYO19, MYOM1, MYOM2, N4BP2, N4BP2L2, NAA35, NAA38, NAAA, NAGPA, NANP, NAPRT, NBL1, NBN, NCAPD3, NCAPG2, NDFIP1, NDUFA12, NDUFA3, NDUFA7, NDUFAF1, NDUFAF8, NDUFB1, NDUFS5, NECAP1, NEIL2, NELL2, NEXN, NFE2L3, NFX1, NIBAN1, NICN1, NINJ1, NINJ2, NIPAL4, NKIRAS1, NLRP2, NMB, NME6, NMNAT3, NMRAL1, NNT, NOL12, NOM1, NOP10, NPHP4, NPRL3, NQO2, NR2F6, NSA2, NSFL1C, NSL1, NSUN4, NT5DC2, NTAQ1, NTPCR, NUDT14, NUDT18, NUDT2, NUP210, NUP50, OAS1, OAT, OCEL1, ODF2L, OMA1, OPA1, OPTN, OSBPL5, OSGEP, OSTF1, OXA1L, P2RX7, P2RY11, P4HTM, PACC1, PADI4, PAK1, PAK4, PALLD, PAM, PAQR8, PARP1, PARP4, PARVB, PASK, PBK, PCCB, PCMTD2, PDE1B, PDE9A, PDGFRB, PDHX, PDIA4, PDZD8, PEPD, PEX11A, PEX11B, PEX11G, PEX5, PEX6, PFKP, PFN2, PGAP6, PGGHG, PGGT1B, PGM2L1, PGP, PHACTR4, PHC2, PHLDB3, PHOSPHO2, PHPT1, PHTF1, PIDD1, PIEZO1, PIGF, PIGH, PIGN, PIGP, PIGU, PIK3C2A, PILRB, PIMREG, PITRM1, PJA2, PKHD1L1, PKN3, PLA2G4C, PLAC8, PLCB2, PLCG1, PLEKHB2, PLEKHG3, PLEKHM1, PLIN2, PLPP1, PLPP6, PMM1, PNKD, PNMA2, PNMA8A, PNO1, PNPT1, POGLUT1, POGLUT3, POLA2, POLDIP2, POLE4, POLG, POLR1E, POLR1G, POLR1H, POLR2C, POLR2D, POLR2E, POLR2J, POLR2L, POLR3E, POLR3H, POLR3K, POMZP3, POP5, POR, PPAT, PPFIBP2, PPIL1, PPIL3, PPM1F, PPM1M, PPP1CB, PPP1R21, PPP2R3C, PPP3R1, PPP6R2, PRADC1, PRELID1, PRELID3A, PRELID3B, PREPL, PRKAG2, PRKAR1B, PRMT2, PRMT3, PRPF31, PRPSAP1, PRPSAP2, PRR4, PRSS21, PSMB4, PSMB5, PSMB9, PSMD1, PSTPIP2, PTBP3, PTDSS2, PTER, PTGR1, PTK2B, PTPA, PTPN22, PVRIG, PWP1, PXDN, PXMP2, QDPR, QRSL1, QSOX1, RAB14, RAB15, RAB29, RAB2A, RAB33B, RAB3IP, RABAC1, RABEP1, RABGGTA, RAC1, RAC2, RAD21, RAD51, RAD51C, RAD54L, RAI14, RALB, RASAL1, RASGRP3, RASL11B, RBCK1, RBIS, RCC1L, RCCD1, RCN1, RCSD1, RDH10, RDH13, RDH5, REX1BD, RFX2, RGS1, RGS12, RHBDD2, RHOBTB3, RIBC2, RIMKLA, RIPK2, RIT1, RLN2, RMI2, RMND1, RNASET2, RNF138, RNF14, RNF167, RNF169, ROBO3, RPA1, RPAP1, RPAP2, RPF2, RPL13, RPL22L1, RPL7L1, RPL8, RPS6KA2, RPS6KB2, RPSA, RPUSD4, RRBP1, RRN3, RTN4IP1, RUFY3, RWDD3, RYBP, S100A10, S100P, SACM1L, SARM1, SCAMP5, SCAND1, SCAPER, SCCPDH, SCD5, SCGB3A1, SCNN1A, SCO1, SDHA, SEC13, SEC16A, SEC24C, SEC61B, SELENOF, SELENOK, SELENOT, SEMA4D, SENP7, SERPINB6, SERPINE2, SERPINF1, SERTAD1, SETDB2, SF3A1, SFT2D1, SFXN2, SGK1, SH3BP1, SH3PXD2A, SH3TC1, SHISAL2A, SHMT1, SHPK, SIGIRR, SIGLEC12, SIRAL2, SIRPG, SIRT4, SKAP2, SKIC2, SLC10A7, SLC11A1, SLC16A7, SLC16A9, SLC1A4, SLC22A5, SLC25A12, SLC25A16, SLC25A19, SLC25A29, SLC25A37, SLC27A2, SLC29A3, SLC30A7, SLC30A9, SLC35A1, SLC35B4, SLC35F2, SLC35F3, SLC38A1, SLC38A10, SLC39A10, SLC68A1, SLC71A2, SLC7A5, SLC9D1, SLF1, SMAD5, SMAP1, SMARCB1, SMARCE1, SMC6, SMG7, SMYD4, SNAP29, SNAPC4, SNCA, SNRNP25, SNRNP27, SNUPN, SNX16, SNX19, SNX29, SOAT1, SOX18, SP140, SPAG7, SPART, SPATA20, SPCS3, SPIB, SPIRE1, SPNS1, SPP1, SPRED2, SPRY2, SPRYD4, SPSB2, SQOR, SRBD1, SRD5A1, SRD5A3, SRP14, SRR, SRXN1, SSBP4, SSR3, ST6GALNAC4, ST6GALNAC6, STAMBPL1, STARD5, STAT6, STIMATE, STK33, STOM, STOX1, STT3A, STX19, STX3, STX4, STXBP2, STXBP5, STYXL1, SUCLG2, SUMF1, SUN2, SUOX, SUPT4H1, SURF1, SURF6, SVBP, SVIL, SYNM, SYS1, SYTL3, TAF1B, TAMM41, TAP2, TAPBPL, TBC1D15, TBC1D7, TBC1D9B, TBCD, TBCK, TC2N, TCEA2, TCEA3, TCIRG1, TDRD7, TEDC1, TEDC2, TFB1M, TFCP2, TFG, THAP6, THBS1, THEM4, THG1L, THOC5, THUMPD3, TIFA, TIGD5, TIMCC, TIMELESS, TIMM10, TIMM22, TIMP2, TIPRL, TKT, TLE5, TM7SF3, TM9SF3, TMC8, TMED4, TMED5, TMEM107, TMEM120A, TMEM128, TMEM14C, TMEM156, TMEM176A, TMEM177, TMEM179B, TMEM217, TMEM41B, TMEM50B, TMEM91, TMPRSS3, TMTC4, TMX2, TMX4, TNFRSF10A, TNFRSF14, TNPO3, TOGARAM2, TOMM34, TOMM5, TOP1MT, TOP6BL, TOR1B, TP53I13, TPCN2, TPP2, TPRG1L, TRA2A, TRAF1, TRAPPC2L, TRAPPC4, TRAPPC6B, TRIM4, TRIM47, TRIM5, TRIM66, TRIOBP, TRIP10, TRIT1, TRMT112, TRMT61A, TRNT1, TRPC4AP, TSC22D2, TSEN15, TSKS, TSPAN14, TSPAN32, TSPAN33, TSPO, TSTD1, TTC12, TTC13, TTC32, TTC39B, TTLL12, TUBB2A, TUBB6, TUBGCP4, TUFT1, TUSC1, TWSG1, TXN, TXNL1, TYSND1, TYW1B, UBA6, UBAP2L, UBASH3A, UBE2F, UBE2L3, UBE3C, UBXN2B, UCHL1, UCP2, UFSP2, UGDH, UHMK1, UNC50, UQCC6, USP22, USP4, USP48, USPL1, UTP15, UTP4, VAMP4, VAMP5, VAMP8, VAPA, VARS2, VASH1, VASP, VCL, VEGFB, VEZT, VKORC1L1, VMA12, VPS16, VRK3, VWDE, WAC, WARS2, WASHC2C, WASHC3, WDR18, WDR41, WDR48, WDR55, WDR6, WDR97, WDSUB1, WRAP73, WWOX, XAB2, XPC, XYLB, XYLT1, YBEY, YEATS4, YES1, YIPF5, ZBTB45, ZC3H3, ZCRB1, ZDHHC6, ZDHHC8, ZFAND2A, ZFP1, ZFP82, ZFP90, ZFYVE19, ZHX2, ZKSCAN1, ZMIZ2, ZMYM5, ZNF132, ZNF215, ZNF232, ZNF239, ZNF266, ZNF283, ZNF286A, ZNF334, ZNF346, ZNF37A, ZNF410, ZNF415, ZNF480, ZNF500, ZNF502, ZNF514, ZNF573, ZNF585A, ZNF586, ZNF589, ZNF593, ZNF624, ZNF626, ZNF695, ZNF696, ZNF717, ZNF721, ZNF772, ZNF79, ZNF83, ZNF84, ZNF85, ZNF880, ZNF91, ZNF98, ZNG1B, ZNHIT3, ZSCAN29, ZSWIM7, ZYG11B
